Source: Rummagene, which extracts columns of genes from supplementary tables. Genes are given as human symbols even where the study used another organism, and not in the table's order.

Genes (6): MSH5, PRB3, CLIC1, C6orf47, BAG6, GPANK1
Column: jod-11-473.nxml--Group
Caption: Specimen group categorizations are demonstrated in **Table 2**  Groups of StudyG1G2G3G4G5G6G7G8

Paper: PMC4283750
